Paper: PMC10185492
Gene lists read by software from the paper's tables and supplementary files (Rummagene). Names were converted to human gene symbols, whatever the organism studied; row order is not kept.

Column: main.nxml--SARS-CoV-2_protease
Caption: substrate sequences. After searching, we indeed found all these sequences with distinct enrichment scores (**Table 1**)  Validated human protein substrates of PLpro and 3CLpro3CLproCDH12NLRP1NOTCH1GSDMDNLRP12TAB1F2IKBKGPLproUBBISG15IRF3
Genes (11): UBB NLRP1 F2 NOTCH1 CDH12 GSDMD IKBKG TAB1 IRF3 NLRP12 ISG15
